Paper: PMC12902871
Gene lists read by software from the paper's tables and supplementary files (Rummagene). Names were converted to human gene symbols, whatever the organism studied; row order is not kept.

Column: ao5c10093_si_001.pdf-1-Unnamed_0
Genes (12): MCM8, EPC2, RFWD3, TLK2, FAN1, RAD51, FANCD2, SLX4, FEN1, DDX11, MBD4, XRCC3
